Paper: PMC8460799
Gene lists read by software from the paper's tables and supplementary files (Rummagene). Names were converted to human gene symbols, whatever the organism studied; row order is not kept.

Column: 41598_2021_98053_MOESM1_ESM.docx-0-Table_S1_Top_genes_associated_with_ARDS_mortality_using_gene-based_analysis_raw_P-value_0_01_1
Caption: the basic cohort characteristics stratified by each ‘omic’ approach utilized (with overlap). Supplemental Figure **S1**  Supplementary Information
Genes (52): ANXA11, S100A10, RBM15, WASHC2C, DLG4, TET3, TYW1, PUM3, CASKIN1, CHST12, RAPGEF4, S100A11, LDHAL6B, MAP7, RTN4RL2, KCNJ6, FLII, HINT1, LYRM7, GPR75, LLGL1, RHOC, NECAB1, CHMP7, RAB8A, CPB1, CPA3, ICE2, ALKBH5, CHRM2, BOLA3, MRPL48, TRAF7, SMIM20, PSME4, GPR75-ASB3, ERLEC1, ASB3, PATE4, FAM216B, IHH, MIEF2, ZNF605, BTG1, CHAC2, FAM180A, PPM1J, S1PR3, EIF3B, RAB26, TAFA3, PLAC9

Column: 41598_2021_98053_MOESM1_ESM.docx-1-Table_S2_Top_genes_associated_with_ARDS_mortality_using_genome-wide_RNA_transcriptome_analysis_raw_P-value_0_001
Caption: the basic cohort characteristics stratified by each ‘omic’ approach utilized (with overlap). Supplemental Figure **S1**  Supplementary Information
Genes (32): REG4, ACSL4, BICDL2, TMPRSS11B, NPIPB5, PLXNC1, CD55, AREL1, H2AB3, TLR8, CR1, ZNF875, RPLP2, TBC1D14, RPL32, CPD, NLRP12, ARHGEF33, PRRT1, IL27, SNAP23, TAS2R30, P4HTM, TRIM25, LILRA6, PLK5, H2BC18, NPIPB3, IRAG1, LYVE1, ZNF521, SULT1B1

Column: 41598_2021_98053_MOESM1_ESM.docx-2-Table_S3_Top_methylation_probe_CpG_associated_with_ARDS_mortality_raw_P-value_0_001_2
Caption: the basic cohort characteristics stratified by each ‘omic’ approach utilized (with overlap). Supplemental Figure **S1**  Supplementary Information
Genes (66): RHPN2, PLEKHB1, ARB2A, FOXF1, NLRP8, OGFOD3, REXO1, UVSSA, NADK2, SNTG2, FBLN7, GNAS, ZWINT, FBXO6, ZMIZ2, ERICH1, NT5E, TSPAN12, STK32C, ZNF391, TMED10, STAT4, ZFP69, H2AC18, COL7A1, TYK2, HTR3D, RPS6KB2, ZNF141, EPSTI1, PDZD8, ZSWIM5, VAPB, DPEP3, RB1CC1, RYR1, EIF4A3, MXI1, FCHSD2, KCNIP4, DOK4, KHDC4, FHIP1A, RBP7, EHMT2, GJB6, HAPSTR1, TRAPPC8, MAP3K14, ASIC2, KIAA1549, TMEM107, TMEM101, NDC1, PMEPA1, C17orf67, MRPL48, HIC1, CCKBR, PPARG, ZBTB47, FAM13C, HLA-DPB1, RMI2, KRTAP4-1, LRRFIP1

Column: 41598_2021_98053_MOESM1_ESM.docx-3-Table_S4_Associations_between_the_protein_level_and_ARDS_mortality
Caption: the basic cohort characteristics stratified by each ‘omic’ approach utilized (with overlap). Supplemental Figure **S1**  Supplementary Information
Genes (8): IL1R2, VEGFA, S1PR3, CXCL8, IL1B, HMGB1, MIF, IL6

Column: 41598_2021_Article_98053.nxml--Data
Caption: p-values < 0.05. This included differential methylation of cg18537894 in ADIPOQ (raw p-value = 0.0**2**)  Summary of the results from the candidate gene analysisAnalysisGene nameANGPT2IL1R2ADIPOQNAMPTFERTNFIL1BEGLN1IL-6IL-8VEGFMIFS1PR3HMGB1
Genes (13): EGLN1, MIF, TNF, IL1R2, VEGFA, FER, HMGB1, ANGPT2, ADIPOQ, S1PR3, IL1B, IL6, NAMPT
